Gene lists read by software from the paper's tables and supplementary files (Rummagene). Names were converted to human gene symbols, whatever the organism studied; row order is not kept.

Genes (123): CLEC18A, SNX33, CYB5R2, ABLIM2, FAM168A, MTCL2, KCNK13, RPL37A, GLI2, KDM4A, CISH, NR1D2, ACOX3, IQSEC3, AIF1L, LRFN3, KCP, AP2A2, CMYA5, STAC3, PRKRIP1, SLC38A7, KCTD6, DRC12, MAPK4, ZNF765, ADCYAP1R1, MRPL43, CHRDL2, IL17RC, POLR2J, ABTB2, LRP1, PPFIBP2, PRMT8, KDM4B, CELF4, WHR1, R3HCC1, PRKG1, BFSP1, EIF2S2, DBNL, DMBT1, DENND1A, ZNF205, SEMA4G, RFX4, MTMR14, NCALD, SP100, COL28A1, PLAUR, ATF6B, ZNF845, PCSK2, PPP1R12B, ELMO2, HAS1, MERTK, SLC45A4, SP140L, UBTD1, LAMA1, TNXB, TTC28, ARHGEF17, LAMC3, CXCR5, ANKDD1A, UBA2, CDH22, SLC6A6, PTPRF, P2RY2, COL26A1, UPK3B, THSD7B, SLCO2B1, RANBP1, PPP1R16B, SCNN1B, MYLK3, CRACR2A, PHF20, CAPRIN1, TMEM63C, PI4K2A, FHOD3, RERGL, MAU2, DIS3L2, HOGA1, FGD1, TMPRSS4, ENTPD4, PTP4A3, GDF10, TRMT44, RALY, R3HDM2, SSUH2, SETBP1, CRISPLD2, GRHL2, DNAH11, MEGF8, SYT2, WWP2, CCR6, PPP2R2C, CTDSPL, FAM131B, CLIP3, BCAS4, CRB2, SAMD12, STAB2, KIAA1328, BACE2, CASP2, CHMP4B, PLCB4
Column: mmc4.xlsx-Sheet1-Genes_Transcripts_in_the_Losses
Caption: from the TSS and TTS, and not, for example, enriched at either end (see **Table S4**)  Table S4. Genes and Transcripts in the 161 Examples of Genomic Loss and 88 Examples of Gain Observed upon RECQL5 Knockdown, Related to Figure 5

Genes (123): TTC28, KCP, SNX33, LAMA1, AIF1L, RFX4, ABLIM2, DBNL, COL26A1, BCAS4, PRMT8, ADCYAP1R1, TNXB, SAMD12, HAS1, ID1, ARHGEF17, ZNF845, FAM168A, PTPRF, CRISPLD2, DRC12, R3HDM2, KIAA1328, ANKDD1A, CCR6, KCNK13, PPP1R16B, CLIP3, PPP1R12B, PHF20, ZNF205, THSD7B, MEGF8, PTP4A3, AP2A2, CYB5R2, SLCO2B1, SSUH2, CHRDL2, ENTPD4, WHR1, ATF6B, POLR2J, MYLK3, CDH22, R3HCC1, HOGA1, RPL37A, CHMP4B, ABTB2, IL17RC, MERTK, SLC6A6, PPP2R2C, P2RY2, DNAH11, CLEC18A, SP100, FHOD3, STAC3, PRKG1, BFSP1, LRFN3, DENND1A, SLC38A7, NCALD, NR1D2, DIS3L2, LAMC3, CELF4, MAU2, TMPRSS4, EIF2S2, MAPK4, CTDSPL, KDM4A, RANBP1, ACOX3, KDM4B, PCSK2, GRHL2, PPFIBP2, MTCL2, PLCB4, FAM131B, SETBP1, CISH, MTMR14, UPK3B, ZNF765, SYT2, PI4K2A, RERGL, CXCR5, SP140L, COL28A1, KCTD6, MRPL43, CMYA5, IQSEC3, ELMO2, SCNN1B, GLI2, CRACR2A, SEMA4G, UBTD1, UBA2, RALY, SLC45A4, BACE2, DMBT1, CRB2, TMEM63C, STAB2, PRKRIP1, FGD1, TRMT44, LRP1, WWP2, CAPRIN1, PLAUR, CASP2
Column: mmc4.xlsx-Sheet1-Unnamed_1

Genes (44): HSPBAP1, PCNX2, ASXL2, MED12L, LSAMP, ISX, CACUL1, PSMA5, NUDCD3, INTS10, AVL9, DSCAM, NRG3, MAML2, RASEF, ZNF780B, PIK3R3, NUP214, ZNF573, SETX, ELAPOR2, CDYL2, GLRA1, EQTN, DNAJC1, SLC49A4, TAB2, NLRP9, ZBTB25, KANSL1, SORT1, SLC39A11, RPS6KA2, TIAM1, RBFOX1, SH3TC2, ZBTB1, SLIT3, IQGAP1, STAT6, SPATA6, ZFP30, ATE1, ASPH
Column: mmc4.xlsx-Sheet1-Genes_Transcripts_in_the_Gains

Genes (47): DNAJC1, ELAPOR2, PSMA5, SH3TC2, GLRA1, ZNF780B, SLC39A11, SLIT3, HSPBAP1, NUDCD3, ASPH, SPATA6, ATE1, LSAMP, ISX, ASXL2, DSCAM, KANSL1, MAML2, EQTN, TIAM1, IQGAP1, MED12L, NLRP9, ZNF573, STAT6, ZFP30, NRG3, CDYL2, INTS10, ID1, SETX, KMT2C, CACUL1, ZBTB25, RPS6KA2, STRBP, RBFOX1, NUP214, AVL9, PCNX2, SORT1, PIK3R3, TAB2, RASEF, SLC49A4, ZBTB1
Column: mmc4.xlsx-Sheet1-Unnamed_9

Genes (372): B4GALT5, LY6K, PRSS8, SPRY4, POU4F3, GBP2, C2CD4B, ART3, RRAD, STMN4, EMP3, ITGB3, TAC1, ASCL1, MMP24, GRM2, GBA3, ELAVL3, C5AR1, FSD1L, SLC36A1, CARD9, LRRC32, ERICH3, RSPH1, IER5L, GPR45, CBLN1, SCP2D1, NOXO1, TEX55, PLCZ1, DMRT1, HSPA5, KSR1, H2BC12, GPNMB, SKOR1, PKD2L2, CD68, CCDC9, SAMD15, APOA5, ZNF280A, KLF2, WNT9A, NECTIN1, TNFRSF12A, TNFRSF10D, SNAI1, POMC, SPINK1, CABP2, PFN3, C11orf71, GAL3ST1, CRISPLD2, RIC3, DLG2, GPR3, BCAN, POPDC2, TCIRG1, CDHR5, TSPOAP1, LIF, CNR1, ARL11, PPP1R15A, DIDO1, ZFP42, FOSB, CHGB, TK2, PILRA, CCDC88B, IRAG1, PRSS23, SYT10, DRC8, SP6, FUT1, TSPAN4, TRIM15, CRYBA2, FKBP2, GDF1, HIVEP3, COL3A1, CRTAC1, FXYD7, CILP, TMEM217, MYH11, FAIM, TNFRSF8, TREX2, CPLX2, GBX2, MYCT1, CRLF2, GZMK, DNAH17, SPMAP2, DLK1, ACOT6, ITIH1, BIN1, SLC17A7, VIL1, AHRR, TRIM43, ADM, EIF4E, P2RY2, ZNF444, ETV1, EGR2, CMTM1, COL4A5, RAB9B, RABEP2, MAFF, INHBE, H1-2, TBX10, ALOX15, NLRP2, ATP6V1G3, RGS8, KRT23, MBTPS2, CHGA, LCE2A, KIAA0408, ZNF547, DLK2, FABP4, MORN2, GLIPR1, BMP5, DPYSL4, LGALS1, SLC2A6, FES, C3, GADD45B, IL6R, DRD3, C1orf162, MAX, SIRT4, CALCA, GRIK2, CST9L, BMERB1, ENG, LYG2, ACOT12, SPTBN5, AMBN, ABI3BP, SLC11A1, ARHGEF16, INSM2, KCNAB1, SLPI, TCEAL7, PDGFB, OSGIN1, ADGRF4, GJC2, FCRL6, SOX15, CORO1A, HBA2, CADM1, LAMA2, CBLN4, FGF18, CPA4, BATF, SOAT2, MAP3K6, GNG8, CFAP184, MAFA, ATF5, GOLGA7B, VCY, MAFG, CYYR1, MMP12, H2BC5, CYP1B1, KLHL10, IFNAR1, IL2RB, MXD1, RIPK3, NKAIN3, CREBBP, PDE2A, IL12B, CXCL8, SGK1, ESPN, MAPK15, MSRA, GPSM3, FCRLA, ACHE, GABRQ, BDKRB2, PIK3CG, SOX30, CPNE9, ANGPT2, ALG13, SRPK3, CEND1, INA, CNTF, FAM13B, SH2D3C, DAZ2, MAL, RELB, IL32, TRPV3, UBXN11, PLA2G4C, COL9A1, SMPD3, AQP1, FER1L6, PTPRZ1, TACR1, NPPA, SYT11, TULP1, ANKRD1, TTLL9, VASN, ANKRD53, TMEM87A, H4C4, GPR87, CCL26, PLK3, SPDEF, NPY2R, BEST1, P2RY8, NOTCH1, CAPN13, ETV5, RFTN2, SERTAD1, TXK, RND1, PHLDA2, FAM209A, GTF2IRD2B, ASXL1, C1QTNF2, ESS2, TEDC2, PRRX1, PDE6B, BSN, CAMK2N2, C3AR1, CD14, GCNA, CFAP100, RAB37, SLC5A11, IRF7, ABHD12B, POLE4, PSTK, DES, KIFC3, TNFRSF10C, KHDC1, LAMB3, NRDE2, H4C9, NPTX2, EPS8L1, IRGQ, SERPINB8, DNAAF1, TUBA4A, MMP13, RXFP3, IRX4, MAFB, ADAM32, DMRTA2, SCGB3A2, CFAP43, GALR2, VXN, EPC1, TGFBI, SLC35F6, MFSD2A, ANGPTL1, SIGIRR, C9orf152, RUNX1, NPBWR1, C11orf42, MYL4, TMEM127, FGF21, SEZ6L, SGCG, RHAG, DUSP6, EGR1, MMP23B, PAEP, CES5A, PGPEP1, OR52E5, AP3B2, ETV4, GDAP1L1, H3C8, MICALL2, ARC, GABRG2, RUNDC3A, CCDC42, ADGRL4, SERPINA1, SPN, JUNB, DNAJA4, CASS4, ICOSLG, CATSPERT, LATS1, FOSL1, LIPG, PSMB10, HBA1, WFDC11, INHBA, S100P, ITGA3, SLC2A9, RPL22L1, RIBC2, CCK, PLB1, SPATC1L, TNFRSF9, ISG20, FOS, RHEBL1, MMP10, TSSK2, BPIFB4, NGFR, MYOF, IGF2, SFN, ACYP2
Column: mmc1.xlsx-Sheet1-Unnamed_1
Caption: on promoter-proximal peaks and gene expression (Spearman correlation coefficient −0.05; see Figure S1B and **Table S1**)  Table S1. List of Transcripts that were Down- or Upregulated in Response to RECQL5 Knockdown, Related to Figure 1

Genes (186): KCNA5, MYRIP, MAGEA6, RNASE2, B3GNT3, ABHD1, CRIP3, CATSPERB, ABHD14B, NPR3, GSTM5, RBMS3, LCN9, SLIT3, RNF17, GDF9, TNFRSF13B, PROM2, PRLR, AMY2A, CALR3, PRKN, GREM2, APOL4, MB, PBLD, ALOX15B, CD1D, FCGR2B, PSG5, SSX2, DISC1, GPR148, CA4, IQCH, SNCAIP, CT55, NTRK3, MME, PIR, RPGRIP1, GATA1, IGSF1, RDM1, KYAT1, KRTAP19-6, MYC, PSG1, RASSF9, KRTAP19-4, RHCE, FBXO27, ZMYND12, STON1, FOXD4L4, MYH2, OR13A1, PCK1, GAGE5, PAQR8, JAK3, NCALD, OPN1MW, EPHX2, BCO1, SVOP, LOX, ATG10, COL4A6, ABCA13, ACP3, BTK, PEX7, ALDH1L2, RNASE4, ASB11, RFX6, TSPAN7, PHACTR3, OR52L1, KLF7, NTMT2, LRRIQ3, COLQ, CTBS, SLC6A16, OR4A5, SPAG9, BRWD1, CDX4, TMEM187, KIR3DL3, CCL5, TMEM255A, SPANXN2, KIR2DS2, SYT15, LMOD1, GFPT2, KLHL41, ROBO2, GANC, SPANXC, COL20A1, AMY1B, KIR2DS4, ARMC12, NR5A2, NXF2, GAGE6, ST8SIA6, LGI1, SPANXB1, IL36A, POTEE, TMEM35A, CD72, SPAG8, NOS1, RSPH14, TMEM144, SCUBE1, HSD17B8, KRTAP22-1, GLDN, HESX1, CPQ, SEMA4G, FCGR2C, ACCS, FCGR2A, ITGA8, DIAPH2, MAP4K1, FAM50B, AFAP1L2, SIAE, FAM3B, ZNF705B, INHBC, CAPN9, CYP4V2, CLYBL, PLD1, IMMP2L, ZNF536, OTOP1, PSG8, ZNF479, PSG3, C10orf90, PSG9, TKFC, EFEMP1, CABCOCO1, RGL3, GSTA1, DNAJC15, ADAMTS6, SSX5, ANKRD62, MAP2K6, RHD, HTR3A, OR11H1, CSAG1, ZNF717, PMFBP1, ADAMTS2, BTN3A2, MAGEB6B, IFIT1, TSPAN2, USP44, STEAP4, KLRC1, LAMA1, SDHAF4, ODAD2, MRO, SLC7A11, SLC35F3, POTEB, FABP2, KRT73, SSX1
Column: mmc1.xlsx-Sheet2-Unnamed_1

Paper: PMC4032574
